Paper: PMC12825228
Gene lists read by software from the paper's tables and supplementary files (Rummagene). Names were converted to human gene symbols, whatever the organism studied; row order is not kept.

Column: 12964_2025_Article_2600.nxml-Table_1-Protein
Genes (17): APC, AR, AXIN1, FLT3, IQGAP1, IRF3, IRS1, LEF1, LIMK1, LIMK2, LZTFL1, MEN1, MUC1, PAK4, SMAD3, TNPO1, YAP1

Column: 12964_2025_Article_2600.nxml-Table_2-Protein
Genes (16): AMER1, APC2, CBY1, CDH11, CHD8, CREBBP, CRYAB, ERBB2, FBXW11, KMT2A, MLLT10, NFKB1, PITX2, SOX17, TCF7, VCL
